Paper: PMC4339297
Gene lists read by software from the paper's tables and supplementary files (Rummagene). Names were converted to human gene symbols, whatever the organism studied; row order is not kept.

Column: 12931_2015_Article_190.nxml--Unnamed_0
Caption: in both ARDS macrophages and buffy coat cells as compared to control subjects (Table **5**)  Top up- and down-regulated genes common to both alveolar macrophages and buffy coats from ARDS patients as compared to controlsAlveolar macrophagesS100A12IL1R2CD177MGAMOLFM4MMP8ANXA3MRVI1DYSFCXCR1PROK2MMP25METTL7BDEFA1GPR97F5LRG1ADAM8CSF3RARAP3RASSF2PADI2FGF13RNF175PRKCBPXNVNN1GAS7TSNAXIFITM2GGT1SIGLEC5BASP1MXD1LMNB1CR1PSTPIP2GGTLC1PGS1S100A8AQP9SLC22A4IL17RAHDAC4ITGAMAGTRAPSMAP2HLXIMMP2LL3MBTL3CD3GPIGLPLA2G16CCDC50ICA1LZNF124WWOXEPB41L4ARORAYES1ZNF846SASH1ENPP5JAKMIP2TCEA3
Genes (65): GAS7, IRAG1, ZNF846, TMT1B, BASP1, S100A12, IL1R2, LRG1, EPB41L4A, ADGRG3, AGTRAP, IMMP2L, YES1, LMNB1, AQP9, MMP25, SLC22A4, CD3G, PRKCB, TCEA3, MGAM, CCDC50, MXD1, JAKMIP2, RNF175, PLAAT3, SASH1, GGT1, OLFM4, IFITM2, PADI2, PSTPIP2, CD177, ZNF124, CXCR1, CSF3R, ARAP3, L3MBTL3, MMP8, ITGAM, RORA, GGTLC1, HLX, SIGLEC5, SMAP2, DEFA1, S100A8, VNN1, ENPP5, PGS1, FGF13, PIGL, PXN, RASSF2, ANXA3, ADAM8, F5, PROK2, ICA1L, WWOX, CR1, TSNAX, IL17RA, DYSF, HDAC4

Column: 12931_2015_Article_190.nxml--Unnamed_2
Genes (12): PTPRC, PRKRA, CD96, CRTAM, GZMA, ETS1, TGFBR3, SERPINB9, CD28, HDAC9, IL15, GPR183
